Paper: PMC7313063
Gene lists read by software from the paper's tables and supplementary files (Rummagene). Names were converted to human gene symbols, whatever the organism studied; row order is not kept.

Column: ijerph-17-04114.nxml--Code
Caption: HFACS-MA model, 23 causation factors of the Sewol accident are identified, as listed in **Table 5**  The detailed list of the causation factors associated with the Sewol accidentEK1EK2EK3EK4OK1OK2OK3OK4SK1SK2SK3SK4SK5PK1PK2PK3PK4PK5AK1AK2AK3AK4AK5
Genes (12): EPHB3, PKM, KCNN3, AK4, AK1, EPHA8, EPHA3, PROK2, KCNN4, AK5, AK3, AK2
